Paper: PMC12054570
Gene lists read by software from the paper's tables and supplementary files (Rummagene). Names were converted to human gene symbols, whatever the organism studied; row order is not kept.

Column: YRER_A_2500271_SM3593.docx-1-Gene
Genes (11): ACSL4 ATF4 DDIT3 GAPDH GPX4 IL6 NOX4 PTGS2 SLC7A11 SOD2 TFRC
